Paper: PMC7378801
Source: Rummagene, which extracts columns of genes from supplementary tables. Genes are given as human symbols even where the study used another organism, and not in the table's order.

Column: fnins-14-00707.nxml--SCA
Caption: Currently, there are over forty-five distinct types of SCA that have been clinically described (**Table 1**)  Summary of each identified form of Spinocerebellar ataxia, including causative gene, type of genetic mutation, effect of genetic mutation, clinical symptoms and key referencesATXN1ATXN2ATXN3Chromosome 16SPTBN2CACNA1AATXN7ATXN8ATXN10TTBK2PPP2R2BKCNC3PRKCGITPR1TBPIFRD1KCND3Chromosome 11TMEM240PDYNChromosome 2EEF2FGF14AFG3L2Chromosome 4ELOVL4TGM6NOP56DAB1ELOVL5CCDC88CTRPC3CACNA1GMMEGRM1FAT2PLD3PUM1STUB1
Genes (34): KCNC3, PDYN, SPTBN2, FAT2, ATXN10, ATXN3, GRM1, CACNA1A, PUM1, TMEM240, TWNK, PNPT1, EEF2, FGF14, ELOVL5, ITPR1, TRPC3, MME, NOP56, ELOVL4, PPP2R2B, PRKCG, ATXN7, DAB1, ATXN1, TGM6, PLEKHG4, TBP, CCDC88C, PLD3, AFG3L2, TTBK2, STUB1, CACNA1G

Column: fnins-14-00707.nxml--Gene
Genes (35): CCDC88C, SPTBN2, CACNA1A, MME, PRKCG, TRPC3, ATXN1, ATXN2, PLD3, PPP2R2B, EEF2, CACNA1G, FGF14, ATXN10, PDYN, ELOVL4, GRM1, IFRD1, NOP56, ATXN7, STUB1, PUM1, ITPR1, TMEM240, KCND3, ELOVL5, ATXN3, TBP, KCNC3, TGM6, FAT2, DAB1, TTBK2, AFG3L2, ATXN8
